Paper: PMC3193804
Gene lists read by software from the paper's tables and supplementary files (Rummagene). Names were converted to human gene symbols, whatever the organism studied; row order is not kept.

Column: 1755-8166-4-21.nxml--Gene
Caption: genes exhibiting dosage sensitivity are regulatory which affect the expression of vital target genes [**2**]  Function of genes of significance localized in the regions 7p15.3- > pter and Xq21.1 found to be altered in microarray analysisNPYFERD3LTWIST1RADILDAGLBP2RY10BRWD3
Genes (7): TWIST1, BRWD3, NPY, FERD3L, DAGLB, P2RY10, RADIL
